Source: Rummagene, which extracts columns of genes from supplementary tables. Genes are given as human symbols even where the study used another organism, and not in the table's order.

Genes (6): C12orf57, C2, C3, C5, C6, SUPT20H
Column: fnins-16-1019572.nxml--Cluster

Paper: PMC9669574
